Paper: PMC9358838
Gene lists read by software from the paper's tables and supplementary files (Rummagene). Names were converted to human gene symbols, whatever the organism studied; row order is not kept.

Column: 13046_2022_2435_MOESM1_ESM.xlsx-Table_S4-Table_S4_Primers_used_in_this_study
Caption: FGF2 or CXCR4 inhibition assay, tumor-bearing mice were also established by s.c. injected with **1**  Additional file 1.Table S1. Recombinant proteins andneutralizing antibodies used in this study. Table S2.Antibodies used in this study. Table S3. shRNAs used in this study. Table S4.Primers used in this study. TableS5. Gene Sets for GSEA analysis. TableS6. Motif enrichment analysis result of CAF-specific extracellular componentencoded genes. Table S7.Summary of sequencing statistics and mapping of reads for 2 paired FGFR2+fibrocyte and CAF sample pools. Table S8.Gene set of CAF-specific extracellular component used in motif enrichmentanalysis
Genes (33): ACTA2, BGN, CCN4, CCR5, COL3A1, COL4A1, COL4A2, CXCL14, CXCR4, DCN, FBLN5, FCGR2A, FGF2, FN1, FZD9, GALNT2, IGFBP2, ITGAX, LSP1, MMP10, MRC1, PKP2, PTPRC, SERPINE2, SPN, TEAD1, TEAD2, TEAD3, TEAD4, TNC, WNT2, WNT5A, YAP1

Column: 13046_2022_2435_MOESM1_ESM.xlsx-Table_S6-Table_S6_Motif_Enrichment_Analysis_Result_of_CAF-specific_Extracelluar_Component_Encoded_Genes
Genes (137): ACTN4, ADAMTS2, ADM, AEBP1, ANGPTL2, ARSJ, BDNF, C1R, C1S, CALU, CCBE1, CCN1, CCN2, CCN4, CD248, CLSTN1, COL12A1, COL16A1, COL18A1, COL1A1, COL1A2, COL5A1, COL6A1, COL6A2, COL7A1, COL8A1, COLEC12, CRIM1, CTHRC1, DKK1, DKK3, DPP4, DST, ECM1, EDIL3, EFEMP1, EFEMP2, EGFR, ELN, EMILIN1, F2R, F3, FBLN1, FBLN5, FBN1, FGF2, FGF7, FGFR1, FIBIN, FLRT2, FN1, FST, FSTL3, FZD8, GALNT2, GAS6, GPC1, GREM1, HEG1, HSPG2, IGFBP2, IGFBP3, IGFBP4, IGFBP5, IGFBP6, IGFBP7, IL11, IL6ST, ISLR, ITGB1, ITGBL1, JAM3, LAMA4, LAMB1, LAMB2, LAMC1, LGALS1, LIF, LOX, LOXL1, LOXL2, LOXL4, LRRC17, LTBP1, LTBP2, LTBP3, LTBP4, LUM, MDK, METRN, MFAP2, MFAP4, MFGE8, MIF, MMP1, NBL1, NID1, NID2, NUCB2, OLFML3, PAM, PCOLCE, PKP2, PLAT, PODN, PRSS12, PRSS23, PSAT1, PTX3, PXDN, QSOX1, RAMP1, RARRES2, SDC1, SERPINE2, SPARC, STC2, SULF1, SVEP1, TFPI, TFPI2, TGFB1I1, THBS1, THBS2, TIMP3, TNC, TNFRSF11B, TULP3, TWSG1, UACA, VASN, VCAM1, VCAN, VEGFC, WNT2, WNT5A, WNT5B

Column: 13046_2022_2435_MOESM1_ESM.xlsx-Table_S8-Table_S8_Gene_Set_of_CAF-specific_Extracelluar_Component_Used_in_Motif_Enrichment_Analysis
Genes (163): ACTN4, ADAM19, ADAMTS2, ADM, AEBP1, ANGPTL2, ARSJ, BDNF, C1R, C1S, CALU, CCBE1, CCDC80, CCL11, CCN1, CCN2, CCN4, CD248, CDH13, CLDN1, CLSTN1, COL10A1, COL12A1, COL16A1, COL18A1, COL1A1, COL1A2, COL5A1, COL5A2, COL5A3, COL6A1, COL6A2, COL6A3, COL7A1, COL8A1, COLEC12, CRIM1, CTHRC1, DKK1, DKK3, DPP4, DST, ECM1, EDIL3, EFEMP1, EFEMP2, EGFR, ELN, EMILIN1, F2R, F3, FBLN1, FBLN5, FBN1, FBN2, FGF2, FGF7, FGFR1, FIBIN, FLRT2, FN1, FST, FSTL3, FZD8, GALNT2, GAS6, GPC1, GREM1, HEG1, HMGB2, HSPG2, IGF2, IGFBP2, IGFBP3, IGFBP4, IGFBP5, IGFBP6, IGFBP7, IL11, IL6ST, INS-IGF2, ISLR, ITGB1, ITGBL1, JAM3, LAMA4, LAMB1, LAMB2, LAMC1, LGALS1, LIF, LOX, LOXL1, LOXL2, LOXL4, LRRC17, LTBP1, LTBP2, LTBP3, LTBP4, LUM, MATN2, MDK, METRN, MFAP2, MFAP4, MFGE8, MIF, MMP1, MMP3, NBL1, NID1, NID2, NUCB2, OLFML3, P3H1, PAM, PAMR1, PCOLCE, PDGFA, PKP2, PLAT, PODN, POSTN, PRSS12, PRSS23, PSAT1, PTN, PTX3, PXDN, QSOX1, RAMP1, RARRES2, S100A13, SDC1, SERPINE1, SERPINE2, SPARC, SPOCK1, SPON2, STC2, SULF1, SVEP1, TFPI, TFPI2, TGFB1I1, THBS1, THBS2, TIMP3, TNC, TNFRSF11B, TNFSF4, TULP3, TWSG1, UACA, VASN, VCAM1, VCAN, VCL, VEGFC, WNT2, WNT5A, WNT5B
